Paper: PMC4142065
Source: Rummagene, which extracts columns of genes from supplementary tables. Genes are given as human symbols even where the study used another organism, and not in the table's order.

Column: 1617-9625-12-12.pdf-1-TAS2R; 1617-9625-12-12.pdf-3-Variable
Genes (21): TAS2R1, TAS2R10, TAS2R13, TAS2R14, TAS2R16, TAS2R19, TAS2R20, TAS2R3, TAS2R30, TAS2R31, TAS2R38, TAS2R39, TAS2R4, TAS2R40, TAS2R42, TAS2R43, TAS2R45, TAS2R5, TAS2R7, TAS2R8, TAS2R9
